Paper: PMC5840728
Source: Rummagene, which extracts columns of genes from supplementary tables. Genes are given as human symbols even where the study used another organism, and not in the table's order.

Column: 12864_2018_4507_MOESM5_ESM.xlsx-Meiotic_Mitiotic_DNA_Repair-Genes_for_Spermatogenesis_and_Meiotic_Cell_Cycle_Regulation
Caption: S2 in Ctl reprogramming but downregulated by Jaki-treatment at S2 (Fig. 3b, Additional file **5**)  Table for DEGs listed in Spermatogenesis/Meiotic, Mitotic, and DNA Repair GO-terms That Are Upregulated between Ctl S2 vs. S1 comparison but Downregulated at S2 in Jaki vs. Ctl comparison. (XLSX 60 kb)
Genes (65): ACTL6A, ACTR8, AFG2A, ASPM, AURKA, BLM, BRCA2, CATSPERZ, CCNB1, CCNB1IP1, CDC25C, CDK2, CETN2, CHTF18, DDX25, DDX4, DMC1, DMRT1, DNMT3A, DNMT3L, EXO1, FKBP6, H1-6, H3-3B, HERC4, HORMAD1, HSF2, HSF2BP, LIG1, MAEL, MCRS1, MIF, MND1, MOV10L1, NBN, NLRP14, NUP62, PAXIP1, POC1A, PRDX4, RAD51C, RBBP8, RECQL4, RNF17, RPA3, RPL10L, RPL39L, RUVBL1, SETX, SIRT1, SOHLH2, SOX17, SWSAP1, SYCE1, SYCE2, SYCP1, TAF7L, TCFL5, TDRD12, TEX11, TEX15, TYRO3, XRCC5, XRCC6, ZSWIM7

Column: 12864_2018_4507_MOESM5_ESM.xlsx-Meiotic_Mitiotic_DNA_Repair-Unnamed_1
Genes (26): AURKA, BRCA2, CATSPERZ, CCNB1, DMRT1, DNMT3A, DNMT3L, H1-6, HERC4, HSF2, HSF2BP, MAEL, RAD51C, RPL10L, SETX, SIRT1, SOHLH2, SOX17, SYCE1, SYCE2, SYCP1, TCFL5, TDRD12, TEX11, TEX15, TYRO3

Column: 12864_2018_4507_MOESM5_ESM.xlsx-Meiotic_Mitiotic_DNA_Repair-Unnamed_2
Genes (39): ASZ1, AURKA, BRCA2, CATSPERZ, CCNB1, CTSL, DMRT1, DNMT3A, DNMT3L, GATA4, GGT1, GTSF1, H1-6, HERC4, HORMAD2, HSF2, HSF2BP, KDM2B, MAEL, MERTK, RAD51C, RPL10L, SETX, SIRT1, SMC1B, SOHLH2, SOX17, STAG3, STRA8, SYCE1, SYCE2, SYCE3, SYCP1, TCFL5, TDRD12, TDRD5, TEX11, TEX15, TYRO3

Column: 12864_2018_4507_MOESM5_ESM.xlsx-Meiotic_Mitiotic_DNA_Repair-Genes_for_Mitotic_Cell_Cycle_Regulation
Genes (156): ACTR8, AJUBA, AKAP8, ANAPC11, ANAPC5, ARPP19, ASPM, AURKA, AURKB, BEX2, BLM, BRCA2, BUB1, BUB1B, CASP8AP2, CCDC124, CCNA2, CCNB1, CCNE1, CCNF, CDC25A, CDC25C, CDC34, CDC45, CDC5L, CDC6, CDCA5, CDCA8, CDK1, CDK2, CENPH, CENPN, CEP55, CETN2, CHAF1B, CHEK2, CHTF18, CLSPN, DDX3X, DMC1, DNA2, DNAJC2, DSCC1, ECD, ECT2, ENPEP, ERCC6L, ESCO2, ESPL1, FANCI, FBXO5, FEN1, GADD45A, GINS1, GINS4, GNL3, GPX1, H3-3B, HAUS3, HELLS, ING5, KIF11, KIF14, KIF20B, KIF2C, LIG1, LIN9, LRWD1, MAPK4, MCM10, MCM2, MCM4, MCM7, MCM8, MIF, MIS18A, MOV10L1, MYBL2, NASP, NBN, NCAPD2, NCAPD3, NCAPG, NCAPH, NDC80, NOL8, NUF2, NUP37, NUP43, NUP62, NUSAP1, ORC2, ORC5, ORC6, PAK1IP1, PARK7, PCNA, PDK1, PDPN, PES1, PIM3, PIN1, PMF1, POLA1, POLD2, POLE2, POLR3G, PPM1G, PPP1CC, PPP1R8, PRDX1, PRIM1, PRIM2, PTTG1, RAD17, RAN, RBBP8, RECQL4, RFC3, RFC5, RPA3, RPS3, RRM1, RRM2, RRN3, RUVBL1, SGO1, SKA1, SKA3, SLC25A5, SMC2, SPC25, SRRT, SRSF2, SSBP1, SSRP1, STAT4, SYCE1, SYCE2, SYCP1, TICRR, TIMELESS, TIPIN, TOPBP1, TPX2, TXNRD1, UBE2C, UBE2I, UCHL1, UHRF1, USP28, USP44, VRK1, XRCC5, YME1L1, ZC3HC1

Column: 12864_2018_4507_MOESM5_ESM.xlsx-Meiotic_Mitiotic_DNA_Repair-Unnamed_5
Genes (34): AURKA, BLM, BRCA2, BUB1, CCNB1, CCNE1, CCNF, CDC5L, CDC6, CHAF1B, CHEK2, DNA2, ESCO2, FANCI, ING5, KIF20B, KIF2C, MCM10, MCM2, MCM4, MYBL2, NASP, NOL8, NUP37, ORC6, RAD17, SKA1, SPC25, SSBP1, SYCE1, SYCE2, SYCP1, TICRR, TIPIN

Column: 12864_2018_4507_MOESM5_ESM.xlsx-Meiotic_Mitiotic_DNA_Repair-Unnamed_6
Genes (52): AHR, AURKA, BLM, BRCA2, BUB1, CCNB1, CCNE1, CCNF, CCNT2, CDC5L, CDC6, CHAF1B, CHEK2, CUL4B, DNA2, E2F4, ESCO2, FANCI, ING5, KIF20B, KIF2C, KLHL13, LLGL2, MCM10, MCM2, MCM3, MCM4, MYBL2, NASP, NOL8, NUP37, ORC1, ORC6, PARD6B, PIM1, PLK3, RAD17, RIF1, SKA1, SMC1B, SPC25, SSBP1, STAG3, STRA8, SYCE1, SYCE2, SYCE3, SYCP1, TACC1, TEX14, TICRR, TIPIN

Column: 12864_2018_4507_MOESM5_ESM.xlsx-Meiotic_Mitiotic_DNA_Repair-Genes_for_DNA_Damage_and_Repair_Process
Genes (83): ACTL6A, ACTR8, ASF1A, ASH2L, ATAD5, BARD1, BLM, BRCA2, CDC5L, CDCA5, CDK2, CETN2, CHAF1B, CHEK2, CLSPN, DDX1, DMAP1, DMC1, DNA2, EEF1E1, ERCC8, ESCO2, EXO1, FANCI, FANCL, FANCM, FEN1, GADD45A, HUS1, KAT5, LIG1, MAEL, MCM10, MCM7, MCM8, MCRS1, MMS22L, MND1, MSH3, MUTYH, NBN, NPM1, NTHL1, NUDT1, PARP2, PAXIP1, PCNA, PTTG1, RAD17, RAD51C, RBBP8, RBX1, RECQL4, RFWD3, RNF138, RPA3, RPS3, RUVBL1, SETX, SGK1, SIRT1, SMARCA5, SMARCAD1, SSRP1, SWSAP1, TDP2, TEX15, TICRR, TIMELESS, TIPIN, TOPBP1, TOPORS, TRIM28, UBE2D3, UBE2T, UHRF1, UNG, USP28, USP7, XAB2, XRCC5, XRCC6, ZSWIM7

Column: 12864_2018_4507_MOESM5_ESM.xlsx-Meiotic_Mitiotic_DNA_Repair-Unnamed_9
Genes (27): ASH2L, BLM, BRCA2, CDC5L, CHAF1B, CHEK2, DNA2, EEF1E1, FANCI, FANCM, MAEL, MCM10, RAD17, RAD51C, RNF138, SETX, SGK1, SIRT1, SMARCAD1, TEX15, TICRR, TIPIN, TRIM28, UBE2T, UNG, USP28, USP7

Column: 12864_2018_4507_MOESM5_ESM.xlsx-Meiotic_Mitiotic_DNA_Repair-Unnamed_10
Genes (37): ASH2L, BLM, BRCA2, CDC5L, CHAF1B, CHEK2, CUL4B, DDX39A, DNA2, EEF1E1, FANCI, FANCM, FBXO6, MAEL, MCM10, MSH6, NABP1, PLK3, RAD17, RAD51C, RIF1, RNF138, SETX, SGK1, SIRT1, SMARCAD1, SPIDR, TEX15, TICRR, TIPIN, TRIM28, TRIP12, UBE2T, UNG, USP28, USP7, XRCC2
